Paper: PMC8697974
Gene lists read by software from the paper's tables and supplementary files (Rummagene). Names were converted to human gene symbols, whatever the organism studied; row order is not kept.

Column: animals-11-03505.nxml--Upstream_Regulator
Caption: the differential expression patterns observed between the breeds (p-value < 0.01; Table S10 and **Table 6**)  IPA-based list of activated upstream regulators (sorted by z-score) for the set of DEGs according to breed (p-value < 0.01 and z-score > 2 or <−2)Activated in IberianNUPR1FOXO3ALDH2PDGF BBHDL-cholesterolGLI3F7RbICAM1MAP3K8IB3HDAC2Activated in DurocMITFCOL6A1IGF2BP1COLQRABL6UCP1IDO1
Genes (15): ALDH2, COL6A1, COLQ, F7, FOXO3, GLI3, HDAC2, ICAM1, IDO1, IGF2BP1, MAP3K8, MITF, NUPR1, RABL6, UCP1
